Paper: PMC2856074
Source: Rummagene, which extracts columns of genes from supplementary tables. Genes are given as human symbols even where the study used another organism, and not in the table's order.

Column: v1.xml-TABLE_I-Gene_Symbol
Genes (6): FOXO3 MAX RUNX3 FOXC1 ZEB1 ALX1

Column: v1.xml-TABLE_II-Gene_Symbol
Genes (8): CXCL9 CREM IFNA7 IFNA5 CCL3 RUNX3 PELI1 FOXC1

Column: v1.xml-TABLE_II-TF_target_site
Genes (6): IRF7 ALX1 STAT1 CREM FOXC1 RUNX3
